Paper: PMC11604918
Source: Rummagene, which extracts columns of genes from supplementary tables. Genes are given as human symbols even where the study used another organism, and not in the table's order.

Column: 41598_2024_81321_MOESM1_ESM.pdf-0-Gene_symbol
Genes (60): ABCC5 ADCY8 ADORA2A AHCYL1 ALDOA APEX2 AR ARMC2 AVP BABAM2 CD247 CDH24 CDKL4 CGA CKAP5 CLEC20A COL4A3 CXCL12 DDX10 EIF3C EPRS1 FCER1G FGF13 FOXJ1 FUT1 GALNT1 GIPC3 GLO1 GNLY GPR88 GZMA ISG20 MCM6 MRPL58 MTHFD1 MYH7 NMT1 OASL P2RX7 PCNT PGK1 PIK3AP1 PLEK POLG2 POLR1A RRP12 SEC23B SIRT3 SLC39A14 SND1 SNX27 STARD4 TAS1R1 TKT TNN UBA1 VWA8 WFDC2 ZMYND10 ZNF419

Column: 41598_2024_81321_MOESM1_ESM.pdf-1-PSMD1
Genes (70): ABCC1 ABCF2 ACACB AGBL2 AGPAT3 ALOX5 ANKRD26 AP3D1 AP3S2 ASNSD1 ASTN2 ATF5 B3GLCT C10orf105 CAVIN2 CLK1 COL7A1 CYB5B CYP51A1 DDX59 DLX1 DNAI1 DNMT1 ENO1 EPHB2 FAM13A FOXQ1 FYN GPI HARS1 HKDC1 HNF1B HSD17B7 HTR7 IARS1 IARS2 KISS1R LTA4H LZTFL1 MAGI2 MAP2K2 MBTD1 MCCC1 MMP11 MTOR MXI1 NAA35 NGB OAS1 ODC1 P2RX1 PAN3 PKHD1L1 POU3F2 PPP5C PRF1 SLC24A4 SLC39A6 SLC4A4 SLC6A11 SMURF1 SNCG SNRNP200 SORL1 SUN1 TPCN1 TRAIP TSPAN12 ZDHHC11 ZMYND15

Column: 41598_2024_81321_MOESM1_ESM.pdf-2-FADS1
Genes (34): ASTN1 CITED2 CLCN5 COL19A1 CRTAC1 CTDSP2 DIRAS3 DTX1 EFCAB6 FZD3 GNPAT HSPD1 IRS1 KANSL3 KLF4 LAYN NAP1L5 PARP1 PCDH7 PPP3CC PRDX3 RNASE10 SLC17A6 SLC22A16 SLC4A8 SMIM17 SMYD3 SYNE1 TFRC VAV3 VPS11 ZCCHC14 ZFAND5 ZNF142
